Gene lists read by software from the paper's tables and supplementary files (Rummagene). Names were converted to human gene symbols, whatever the organism studied; row order is not kept.

Genes (269): ABLIM2, ADAMTS5, ADPRS, AEBP1, AFG2B, AK1, ALDH1A2, AP1M1, APH1B, ARHGAP27, ARHGEF10, ASS1, ATG4C, ATM, ATP6V1F, ATRX, ATXN3, BBOF1, BCAP29, BCL2L11, BORCS7, BTBD8, C11orf96, C11orf98, C17orf100, C1GALT1C1L, C1orf167, C5orf24, C8orf33, CACNB1, CASP7, CAV2, CCDC138, CCDC3, CCN2, CCT2, CD2, CD300LG, CDK17, CDKL3, CDS2, CEP192, CFAP99, CHD3, CHMP4C, CLIC5, CLN5, CNOT6L, COA1, COA3, COA7, COPE, COX5B, CPOX, CSNK1A1, CSNK2A2, DAPK2, DCK, DDX24, DHCR24, DHDDS, DHRS11, DUSP1, E2F4, EFCAB5, EHMT1, EIF5A2, EMC6, ENO4, EPB41L5, EPN1, ERCC6L2, ERICH3, ERMAP, ERMP1, ESD, ETV6, EXT2, F11, FAHD2A, FAM241B, FAM24B, FAM81A, FASTKD3, FCN3, FHIP2A, FNBP1, FOXC2, GAA, GAB1, GADD45G, GALNT17, GARIN5A, GAS1, GEMIN2, GGACT, GNG2, GPC1, GTF2B, GTF2E1, GUCY1B1, HABP4, HEATR5A, HERPUD1, HOOK3, HOXA4, HOXC8, HSBP1L1, HSD17B14, ICAM1, ID3, IFIT5, IFNAR1, IGFBP3, IKBKG, INPP5F, INTS11, IQSEC3, ISCU, ITIH3, ITPRIP, IVD, JAML, KCTD9, KDM7A, KIZ, KLK6, LARGE1, LST1, LYPLA1, MADD, MAGI2, MAPKAPK2, MECP2, MED18, MED8, MEIS3, MLLT3, MOK, MORN1, MOSMO, MROH6, MRPL42, MSLN, MTFMT, MTLN, MTMR10, MYBBP1A, NAT10, NDE1, NDEL1, NDUFA8, NOMO2, NOTCH2, NUDC, NUDT19, NXNL2, OSGIN1, P4HTM, PALM, PARD6B, PCARE, PCMTD1, PCOLCE, PDCD6, PDE4B, PDS5B, PGA4, PHC2, PITPNM3, PLA2G12A, PLBD2, POLB, POLH, PPFIA3, PPP1CB, PRPF4, PSORS1C1, PTPN2, RAB19, RAPGEFL1, RBFA, RBM14-RBM4, RBMX2, RERG, RHBDD2, RMI1, RNF43, RUNDC1, SAMD13, SART3, SDHAF3, SELENOW, SET, SETDB2, SGMS2, SH2D3A, SHB, SIAE, SLC15A1, SLC20A2, SLC2A3, SLC2A4, SLC35F5, SLITRK2, SNIP1, SNRNP35, SOCS5, SOCS7, SORBS3, SORL1, STARD10, STBD1, STK17A, STK40, STRIP2, SUDS3, SUPT7L, TACC2, TAF5, TBC1D10B, TBC1D4, TBXAS1, TESK2, TLE3, TMEM131L, TMEM135, TMEM208, TMSB15A, TRA2A, TRAF5, TRAPPC13, TRMO, TSC22D1, TSEN15, TSLIG3C, TSR1, TUBG2, TUSC1, TWF1, UBE2J2, UFL1, URB1, USP19, UTP18, UTY, VEZF1, VRK2, WDR44, WFDC1, XBP1, XRCC3, YIPF4, ZBTB10, ZC3H14, ZFAT, ZHX1-C8orf76, ZNF302, ZNF326, ZNF408, ZNF439, ZNF483, ZNF518A, ZNF638, ZNF799, ZNF816, ZNF862, ZSCAN16, ZSWIM8
Column: DataSheet3.xlsx-Suppl_table_11_8-Unnamed_1

Genes (11): ALDH7A1, CCDC82, CNTNAP3B, COL1A1, FZD1, MDK, MMP7, MYRF, NDRG1, SEL1L3, SLC3A1
Column: DataSheet3.xlsx-Suppl_table_11_9-Unnamed_1

Genes (232): ABCA9, ADAM22, ADAMTS14, ADCK5, AFAP1L2, AFG3L2, AIP, ALDH1A2, ALDOA, ALMS1, ANGPT2, ARHGAP29, ARID4B, ART4, ATP4B, BAG2, BCL10, BCL6, BDH1, BIRC3, BLOC1S6, BRD2, BRICD5, BTBD8, C15orf61, C17orf114, C3AR1, C3orf52, CAMK2B, CAPS2, CARD8, CASP7, CBX4, CCDC198, CCN2, CCND1, CCNL2, CD226, CD300LG, CD3D, CDHR2, CDK5, CEP57, CGAS, CHCHD6, CHLSN, CIDEB, CLASP1, CLEC16A, CLTB, CNPPD1, CSNK1E, CSNK1G3, CTNS, DCHS2, DHPS, DOK7, DPP6, DRD4, DUSP12, ECHS1, EIF4EBP2, ELOF1, ELP5, EMC3, ENGASE, F11R, FAM199X, FANCL, FKBP3, FKBP4, FLRT3, FRMD3, FRMD7, FSD2, GALK1, GDA, GLUL, GLYR1, GMPPA, GPR107, GRIN2A, GTF2H3, GTF3A, GUCY1A2, GXYLT2, HACE1, HLA-DMA, HOXA5, HOXC11, HUNK, IFT56, IL17RD, IL1R1, IQSEC1, IRAG2, ITPRIPL2, KCNK2, KIF3A, KIT, KLC4, KLF11, KLF2, KLK6, KRCC1, LARP7, LIMD1, LONRF1, LRRC37A3, LYRM2, MAL, MALL, MALSU1, MAP1LC3B, MAPK8, MAPK9, MBNL2, MCFD2, MORC3, MORN4, MOSMO, MSRB3, MTMR14, MXD3, MYO19, NDUFS1, NECAB1, NFYB, NOL11, NRP2, NSUN4, NTRK3, NUDT14, NUDT16L1, PARD3B, PCNA, PCSK4, PDCD6, PIANP, PLA1A, PLA2R1, PLAG1, PLCE1, PLCG1, PLEKHB2, PLIN3, PLPP3, PMP22, POLR2M, PON1, PURB, PWP2, PYURF, RAB11FIP5, RAB1A, RAB2B, RAD51C, RAD52, RAPGEF1, RAPGEF4, RAPGEF5, RBM38, RBPMS, RIOX1, RMI1, RNF114, RNF144A, RNPEPL1, RPL7L1, RRAGC, RWDD4, SAC3D1, SARDH, SEC24C, SEH1L, SEMA3D, SF3A3, SFN, SGPP2, SGSM2, SH2B2, SKAP1, SLC25A28, SLC25A35, SLC29A2, SLC30A4, SLC48A1, SLC5A10, SMC6, SMIM3, SNAP29, SPI1, SPTLC2, SQOR, SRI, SVIP, SYDE2, TAF1, TAS2R4, TBCEL, TCF21, TCF25, TENT4A, TENT5C, THADA, TIMP3, TMEM33, TMEM43, TTYH2, TUSC2, UBE2V1, UPF1, USP28, VIL1, VPS53, WDR81, WDR90, WDSUB1, WDTC1, WFDC12, WT1, YY2, ZBTB40, ZC3H12C, ZCCHC4, ZDHHC3, ZFP2, ZNF251, ZNF366, ZNF418, ZNF696, ZNF701
Column: DataSheet3.xlsx-Suppl_table_11_10-Unnamed_1

Genes (153): ACACB, ACE2, ACMSD, ACSM2A, ACSM2B, ADGRL3, ADIRF, AGMO, ALDH1L1, AMN, ANO1, ANTXR2, APBB1IP, ARHGAP42, ATP6V0E1, CA10, CACNA1D, CAMSAP3, CARD11, CARHSP1, CCAR1, CCDC141, CDC50A, CDK14, CFAP97, CHRNA10, CLDN10, COL7A1, CYB5R3, CYP3A5, CYP7B1, DNAH12, DNAJA1, DOCK5, DPEP1, DPYS, DTX2, DUSP16, ELL2, EPHA7, ESRRG, FAM20C, FBXO5, FKBP5, FMO4, FOXO1, FOXP2, GATD1, GBA2, GLIS1, GLRX, GLYAT, GPT2, GRAMD1B, GRAP2, H3-3B, H4C16, H4C5, HCLS1, HECW1, HGD, HNF4A, HPF1, HPN, HSD11B2, IER5L, IRAG2, KCNIP4, KCNJ15, KCNJ3, KCNK13, KLHDC7A, KLHL4, LARP7, LIMCH1, LPAR6, LTBR, MAMDC4, MID1IP1, MIS18A, MSL3, NCAPD2, NECAP2, NFIB, NINJ2, NOB1, NOX4, NPEPL1, NUDT4, OSCAR, P3H2, PABIR3, PAQR4, PARP10, PDE4D, PDIA4, PDK4, PDLIM1, PDZRN3, PGAP3, PHGDH, PIERCE2, PIK3R1, PKHD1, PKM, PKP4, PLCD4, PNP, POLRMT, POP5, PPM1L, PTH2R, PTPRG, REPS2, RNF152, ROBO2, RPS15, RRAD, SAMD1, SEPTIN3, SH2B1, SLC16A9, SLC22A12, SLC27A2, SLC2A9, SLC43A2, SLC44A4, SLC5A12, SNRPG, SORBS2, SPDYA, SPEG, STARD8, TBX2, TDRD6, TENM1, TFCP2L1, TLE5, TMEM176B, TMOD3, TMSB10, TMTC1, TNFRSF14, TNFRSF21, TOB1, TRPV4, UFD1, UPB1, WDR72, YIPF4, ZBTB7B, ZNF2, ZNF517
Column: DataSheet3.xlsx-Suppl_table_11_11-Unnamed_1

Genes (302): ABCG1, ABHD18, ABL2, ABR, ACOT11, ADAM10, ADAMTS16, ADCY7, ADPRS, AFAP1, AHDC1, AIF1L, ALDH1A2, ANGPT2, APP, AQP9, AQR, ARAP2, ARHGAP20, ARHGEF40, ARIH1, ARNT2, ATG2B, ATP10A, ATP10D, ATP6V1C1, ATP9B, ATXN10, AUTS2, BLTP1, BMP1, BMP6, BOC, BPTF, C5, C8orf34, CAMTA1, CBX1, CCDC14, CCDC198, CCHCR1, CCN2, CCNH, CDH1, CDK19, CELSR1, CEP112, CFAP36, CFAP54, CFDP1, CLEC16A, CLIC5, CLIP4, COL11A1, COL26A1, COL4A1, COL4A2, COL4A5, COL4A6, CPEB4, CPVL, CRIM1, CTIF, CTNNAL1, CTSC, CYBRD1, DAW1, DDB2, DDX31, DHRS7B, DISC1, DNAAF9, DNAH14, DOK5, EFCAB13, EFNA5, EFR3A, EIF2AK2, EIF3M, ENSA, EPB41L5, EPS15, ETS2, EXT1, EYA2, FAH, FAT1, FBXL2, FBXL7, FGFR1, FHIP1A, FHL2, FNBP1, FRMD4A, FRY, GABPA, GALNT14, GALNT18, GMDS, GOLGA8B, GPATCH8, GPC4, GPCPD1, GPR176, GRIK5, GRM8, GTF2IRD1, GULP1, HELB, HES1, HIPK2, HK2, HKDC1, HOMER1, HSPA12A, IDUA, IFI16, IGFBP2, IGFBP7, INVS, IPO9, ITGA1, ITGA3, ITIH5, ITPR3, KANTR, KAZN, KCNIP1, KIF12, KIRREL3, KLHL24, KLRG2, LARGE1, LBH, LDLR, LEF1, LIG1, LIMK2, LIX1, LPCAT2, LPXN, LRFN5, LRP2, LRRC9, LRRFIP2, LSM14A, MACF1, MAGI2, MAP2K2, MCC, MEIS2, MOXD1, MRPS6, MSN, MTA3, MTERF2, MTMR10, MYEF2, MYO1D, MYO9A, MYOF, NALF1, NAV3, NCOA3, NCOR2, NECTIN2, NEK7, NELFA, NEXMIF, NF1, NID2, NLGN1, NMD3, NPAS3, NPHP4, NPR3, NTM, OCA2, OSBPL10, OTUD7B, PABPN1, PALLD, PALMD, PARD3B, PARD6B, PARVA, PAX8, PCED1B, PDE1A, PDE7B, PDIA6, PDXK, PELI2, PFKFB3, PHACTR3, PHLDB1, PLEKHG3, POLG2, POU6F2, PPP1R3C, PPWD1, PRKAA2, PTK2, PTPRA, PTPRS, PUM3, PWWP3A, RAB29, RAI14, RAP1GAP, RAPGEF3, RBFOX1, RBFOX2, RIC8B, RIPOR1, RNF150, RORA, RPH3AL, RYR3, SASH1, SCGB2B2, SDC2, SEC24D, SEMA5B, SEMA6D, SEPTIN2, SEPTIN9, SERINC5, SGIP1, SH3KBP1, SHANK2, SHISA9, SIPA1L2, SKA2, SKAP2, SLC35F4, SLC4A11, SLC4A8, SLC6A16, SLC6A6, SLIT3, SMAD6, SNTB1, SNX25, SOX6, SPAAR, SPATA7, SPRY1, SREBF2, SSBP3, STIM1, STOX2, SULT1A1, SULT1C4, SUPT3H, SYNE1, SYNJ2, SYT2, SYTL2, TAF15, TBL1X, TCF7L1, TDP1, TFCP2, THBS1, THRB, TMEM163, TNC, TNNT2, TNRC6B, TRIM25, TRIM67, TSHZ2, TSPAN12, TSPAN2, TSPAN5, TTC8, UACA, UBAP2, UBE3A, UNC5C, USP22, USP32, VAPB, VASN, VPS9D1, VWA3A, WHAMM, WSCD2, WT1, WWC1, XPO1, XRRA1, ZBTB44, ZBTB7C, ZNF195, ZNF248, ZNF536, ZNF586, ZNF85, ZNF98, ZNFX1
Column: DataSheet3.xlsx-Suppl_table_11_12-Unnamed_1

Genes (292): ABCA12, ABCB1, ABCB5, ABCC4, ABCC9, ABCG8, ABTB2, ACADL, ACSM3, ACTB, ACTG1, ACTR2, ADA2, ADAM28, ADCY9, AKAP1, ALDH1A3, ALG6, AMMECR1L, AMN, ANKDD1A, ANKRD24, AOC1, APBB1IP, APH1A, APOO, AR, ASAP2, ATP1B1, ATP2B2, ATP5F1E, ATP6V0A1, ATRAID, B3GAT3, CALR, CBX8, CCL2, CDH4, CDK18, CDK20, CDKN1C, CDKN2B, CEP135, CFAP20DC, CHLSN, CKAP2L, CLU, CMTM2, CNTN3, CNTNAP3B, COL23A1, COMMD5, COMP, CPLANE2, CRB3, CSMD1, CTSZ, CYP4X1, CYP7B1, DBNDD1, DHFR, DLGAP1, DOCK6, DOCK8, EIF4EBP2, ELL2, ENG, ENO1, ENPEP, EPHA7, EPS8, ERH, ERVMER34-1, EXOC3L4, FADS3, FAM135B, FAM153A, FARSA, FAT3, FBXO45, FGD6, FIS1, FMN1, FOXP2, FRMD5, FRMD6, FSTL3, FTH1, GAS6, GCHFR, GCNT2, GFRA1, GIPC2, GJB7, GLDC, GLS, GNAI3, GPC6, GPR132, GPX3, GRB2, GRK2, GTF2E2, GTSE1, HAVCR1, HBB, HINT2, HJURP, HLF, HNF4G, HSPA8, HSPB1, ICAM1, ID1, IGDCC4, IGF1, IGFN1, IL13RA1, ITGA11, ITGB6, KCND3, KCNJ15, KCNN3, KCTD12, KLF8, KRT7, LAMA1, LAT, LBP, LEAP2, LIG3, LPIN2, LRRK2, LYPLA1, MAPRE1, MEGF11, MFAP2, MIDN, MISP3, MMP7, MPDU1, MRFAP1L1, MRGPRF, MRPL13, MRPL24, MRPL46, MRPS28, MS4A8, MSR1, MSRB1, MXRA5, MYL6B, NCKAP5, NDUFAF6, NDUFS1, NFIB, NLGN4X, NLRC5, NOAZFP, NOX4, NPL, NUP42, NXNL2, OAF, OSBPL8, PAH, PAIP2, PCNT, PCSK5, PDE4D, PDZK1IP1, PDZRN3, PERP, PIEZO2, PIGR, PIGV, PITPNC1, PKHD1, PLA2G4F, PLD5, PLEKHG1, PLEKHG5, PLLP, PLS3, PMEPA1, POLR3H, PSD3, PTCD1, PTH2R, PTPRE, PTPRG, PTPRK, PTPRN2, QRFPR, RAN, RANBP10, RASEF, RBMX2, RCSD1, REEP2, RHOBTB1, RNF113A, RNF44, ROBO2, ROR2, RPL13A, RPS16, RPS2, RWDD4, S100A6, SAMD3, SAMD5, SARAF, SCNN1A, SELENOT, SERPINF2, SKIL, SLC12A3, SLC13A1, SLC14A1, SLC17A1, SLC2A9, SLC34A1, SLC35F3, SLC38A7, SLC3A1, SLC44A4, SLC6A17, SLC7A8, SLC8A1, SLFN13, SMOC1, SNTG1, SORBS1, SOWAHA, SOX4, SOX9, SP140, SPON2, SPSB4, ST3GAL6, STX3, SYNDIG1, SYT16, TACSTD2, TAGLN2, TAMALIN, TBX2, TFPI2, THBD, TIMD4, TINCR, TLR2, TM7SF3, TMEM171, TMEM200A, TMEM208, TMEM51, TMTC1, TNFAIP6, TNIK, TOM1, TOMM7, TOX3, TP53I3, TPT1, TRABD2B, TRIM61, TSC22D1, TTC33, TUBA1A, TUBA1C, VAT1, VAV3, VEGFC, VIM, WLS, WRAP53, XIAP, YPEL2, ZBTB18, ZCCHC4, ZFHX3, ZMAT3, ZNF107, ZNF396, ZNF440, ZNF446, ZNF7, ZNF90, ZNHIT6, ZSWIM3
Column: DataSheet3.xlsx-Suppl_table_11_13-Unnamed_1

Genes (370): AAMDC, ABCG1, ABLIM2, ACER2, ACSS2, ADAM10, ADAMTS15, ADAMTS16, ADCY7, ADGRL2, ADGRV1, AFG2B, AGRN, AHI1, AKAP12, ALDH1A2, ANK3, ANKH, ANKRD11, ANXA1, ANXA3, APBA1, APBB3, APP, AQP9, ARAP2, ARHGAP20, ARHGAP29, ARHGEF7, ARL13B, ARNT, ARNT2, ATG12, ATP10A, ATP13A3, AUTS2, BCAM, BCKDHB, BCL7C, BICD1, BMP7, BNIP3L, BOC, BST1, C1QTNF7, CABCOCO1, CACNA1B, CAMTA1, CAST, CCDC198, CCDC3, CCDC66, CCDC85A, CDC42EP3, CDC5L, CDH1, CEACAM19, CEP350, CFAP69, CFH, CHIC2, CHN1, CLEC16A, CLIC5, CLIP4, COL14A1, COL26A1, COL4A5, COL4A6, CPAMD8, CPEB4, CRB2, CTIF, CTTNBP2, CWC22, DAAM2, DAPK1, DCDC2, DCUN1D2, DDX17, DEPTOR, DEUP1, DHDDS, DHRS3, DIAPH1, DLC1, DNAH14, DOC2B, DOCK4, DPP6, DPP8, DRC1, DTNB, DTX1, EBF1, EFCAB13, EFNA5, EIF2AK4, EIF3M, ELMO1, EMID1, EPB41L5, EPS8L1, ERBB4, ERP27, EYA2, F5, FBN2, FBXL17, FBXL7, FERMT2, FGF13, FGFR2, FHIP1A, FLG, FLNB, FLRT2, FLVCR2, FMN2, FNBP1, FRMD3, FRMD4A, FRMD4B, FRY, GABPB2, GADD45B, GALNT10, GALNT14, GARNL3, GAS2, GLCCI1, GMDS, GNE, GOLM2, GPAT3, GPC4, GTF2IRD1, GUCY1B1, GULP1, GYG2, HDGFL3, HIPK2, HNF1B, HNRNPLL, HNRNPM, HOMER1, HSD17B7, HSPA12A, ICA1L, IGFBP7, IL15, IL18, ILDR2, INSYN1, INTS3, IQGAP2, ITGA1, ITGB8, ITIH5, JAG1, KAZN, KCNJ16, KCNJ6, KCNT2, KIAA0586, KIAA0753, KIF12, KIRREL1, KIRREL3, KLHL22, KLRG2, KMO, KMT2A, KMT2C, LAMA5, LAMB1, LARGE1, LIFR, LIPC, LIX1, LMOD1, LMX1B, LONP1, LOXL4, LPCAT2, LRFN2, LRFN5, LRRC9, MAGI2, MALT1, MAML3, MAP2K5, MBNL2, MDGA2, MED27, MEGF9, METTL15, MIER3, MMP28, MROH8, MSH6, MTIF3, MTMR10, MTR, MYO1D, MYO1E, MYO9A, MYRIP, NAV2, NAV3, NCALD, NEBL, NECAB1, NEDD9, NEXMIF, NF1, NID2, NLGN1, NPAS3, NPR1, NRP1, NRP2, NSMF, NTN4, NUP214, OCA2, OLFM2, OSBPL10, OTUD7B, PACRG, PAG1, PAK1, PAK3, PALLD, PAM, PANK2, PARD3B, PARD6B, PAWR, PAX8, PCED1B, PCMTD2, PDE1A, PDE3A, PDE7B, PDZD2, PEAK1, PGR, PHACTR3, PHLDB1, PIAS1, PKN2, PKNOX1, PLAGL1, PLCD3, PLCE1, PLEKHH2, POLI, POU6F2, PPA2, PPTC7, PRKAA2, PRKCA, PRKCI, PRSS23, PTP4A2, PTPN13, PTPN14, PTPRD, RALGAPA1, RAPGEF3, RASSF7, RBFOX1, REPS1, RERE, RERG, RIC8B, RIPOR1, RNF115, RNF180, RNPC3, RPGRIP1L, RPS6KA2, SCUBE3, SEMA5B, SGCD, SGMS1, SH3BP4, SHANK2, SHROOM2, SIPA1L2, SLC24A3, SLC25A27, SLC35F4, SLC35F5, SLC35G1, SLC48A1, SLC4A11, SLC6A3, SLIT3, SMAD6, SMG7, SMYD4, SNED1, SNX25, SPAAR, SPART, SPATA6, SPIDR, SPNS2, SPOCK1, SPTBN4, SPTLC2, SRCIN1, SRGAP2C, SUPT3H, SYNE1, SYNPO2, SYT2, TAPBPL, TBCK, TBL1X, TCF7L1, TENM3, TENT2, THRB, THSD7A, TMEM53, TNC, TNNT2, TNS1, TRAPPC10, TSPAN2, TSPAN5, TTC27, TXK, TXNL4B, UBAP2, UBN2, UGCG, UNC5C, USP47, VAT1L, VWA3A, WASF1, WIPF3, WNT5B, WSCD2, WT1, WWOX, XAF1, YLPM1, ZBTB44, ZBTB7C, ZFPM2, ZFX, ZFYVE28, ZMAT1, ZNF146, ZNF208, ZNF254, ZNF362, ZNF423, ZNF536, ZNF571, ZNF721, ZNF782, ZNF91, ZNRF3, ZSWIM5
Column: DataSheet3.xlsx-Suppl_table_11_14-Unnamed_1

Genes (64): AK1, ANGPT1, ANKFN1, ARFIP2, ATP6V0D2, BDH1, BIRC3, BOD1, CATSPERG, CD151, CDYL2, CFAP61, CHRM3, COL27A1, COL9A2, COX18, CPSF1, CYB5A, CYP7B1, DELE1, DNAH3, EIF2B4, EIF3C, FBLIM1, FHIT, FMO1, GINS3, GNAO1, GOLM1, GRIK2, HMCN1, HS3ST5, ITGA5, KCNMA1, KIF22, KLF8, KLHL4, LRP8, MMP7, MTHFR, MTMR2, NDUFB7, NHERF4, NR5A2, PGLYRP2, PLBD1, PNRC2, POM121C, PPP2R5E, PTPN20, RASSF3, REXO2, SLC2A9, SLC38A1, SPDL1, TENT4B, TFCP2L1, TFEB, TIMM22, TNFSF15, TPST2, TUBB4B, VBP1, XIAP
Column: DataSheet3.xlsx-Suppl_table_11_15-Unnamed_1

Genes (190): ABCG1, ACADSB, ACTN4, ADAM10, ADAMTS16, ADRA1B, ALDH1A2, ALOX5, AMOTL2, AOPEP, ARB2A, ARHGAP10, ARID1B, ASCC1, ATP8B2, AUTS2, BABAM2, BCAM, BCL2, BICD1, BMP7, BMPR1B, C19orf12, CACNA1H, CAMTA1, CBFA2T2, CCDC198, CCDC85A, CECR2, CENPC, CERS2, CFH, CLIC5, CLIP4, CNTLN, CNTN4, COL26A1, COL4A1, COL4A5, CPSF6, CRIM1, CSDE1, CTTNBP2, CYP2R1, DCDC2, EBAG9, EDIL3, EFCAB13, EFNA5, EPB41L5, ERP27, ETS2, EYA2, F5, FAM174B, FANCL, FARP1, FAT1, FBXL3, FBXL7, FMN2, FNBP1, FRMD3, FRMD4A, FRY, FTO, GALNT10, GALNT6, GLIS3, GMDS, GNPDA2, GOLPH3, GPAT3, GSAP, GUCY1A2, GULP1, HINT1, HOXA3, IKZF2, ILDR2, IMMP2L, ITFG1, ITIH5, KAZN, KCNE3, KCNT2, KIAA1328, KIRREL1, KLF7, KRT10, LRFN2, LRFN5, MAEA, MAGI2, MAP2K5, MBNL2, MED13L, MEIS2, MON2, MTA3, MYO9A, N4BP2L1, NCALD, NCOA6, NEBL, NFAT5, NID2, NLK, NSD2, NTRK3, NUP153, PALLD, PARD3B, PARP11, PARVA, PAWR, PCDH9, PDE1A, PDE7B, PHACTR1, PHACTR3, PHKB, PIGC, PKDCC, PLAGL1, POGZ, PRKAA2, PRKCI, PRSS23, PTPN14, PXK, RALGAPA1, RASA2, RAVER2, RBBP6, RBFOX1, RIC8B, RNF139, RNF149, RPH3AL, RPL13A, RPL37A, RPS6KA6, SEMA5B, SFMBT2, SGCE, SLC22A3, SLC35F4, SLC4A11, SLF2, SLIRP, SLIT3, SNX8, SOCS5, SORT1, SPATA6L, STK33, STK4, SUPT3H, SYNE1, TBL1X, TEAD1, TEF, TGFBR3, THBS1, THOC1, THRB, TIMP3, TNS1, TRAF3, TUFT1, TXK, TXNIP, UBTF, UNC5C, USP14, UTRN, VSIR, WT1, WTIP, WWC3, XPNPEP1, XYLT1, ZBTB7C, ZFPM2, ZKSCAN1, ZNF529, ZNF536, ZNF846, ZNHIT6
Column: DataSheet3.xlsx-Suppl_table_11_16-Unnamed_1

Genes (40): AEBP1, BCAM, BGN, C3, CCL2, CCN2, CDH6, CFH, CLDN1, CRIM1, CTSC, CYP1B1, DAPL1, GPC4, IFITM3, IGFBP2, IGFBP7, KLK6, KRT19, MGP, MMP7, NUPR1, PALLD, PDZK1IP1, PTGDS, RIPPLY1, SLC48A1, SLC4A11, SLPI, SPARC, SPOCK2, SPON2, SYNE1, THBS1, THY1, TIMP1, TNNT2, TPM1, VCAM1, VIM
Column: DataSheet1.PDF-8-gene

Paper: PMC11444976 (part 2 of 2)
